Paper: PMC5855702
Source: Rummagene, which extracts columns of genes from supplementary tables. Genes are given as human symbols even where the study used another organism, and not in the table's order.

Column: ijms-19-00480.nxml--Parental_Gene_Symbol
Caption: data stored in circBase (http://www.circbase.org/). Candidate circRNAs assayed in this study are reported in **Table 2**  Candidate circRNAsATXN2GNB1HIPK3POLE2RIMS1RmstRTN4SHPRHSMAD2SMARCA5VCANZNF292
Genes (11): GNB1, ZNF292, RTN4, SHPRH, ATXN2, SMAD2, VCAN, RIMS1, SMARCA5, HIPK3, POLE2

Column: ijms-19-00480-s001.docx-1-RBP
Caption: Click here for additional data file
Genes (87): SRP68, KHDRBS3, TIA1, RBMS3, CNOT4, SRSF10, OAS1, ELAVL2, PTBP1, ELAVL1, HNRNPH2, TIAL1, CELF5, RBMS1, IGF2BP2, IGF2BP3, PUM2, HNRNPA1, TRA2A, RBMX, ANKHD1, TUT1, HNRNPDL, CELF2, FUS, PABPN1, TRA2B, RBM24, MBNL1, HNRNPH1, SSB, SRSF6, SRSF11, GRSF1, F2, ZFP36, HNRNPA2B1, PABPC5, SRP14, SRP19, SRP54, ESRP2, RBM46, NXF1, KHDRBS2, NOVA1, CPEB4, SART3, RIGI, HNRNPD, CELF4, FXR1, SRSF2, XPO5, HNRNPL, RNASEL, ELAVL4, SRSF7, HNRNPH3, HNRNPF, LIN28A, PABPC3, SRSF5, KHSRP, PHAX, HNRNPA0, YBX1, RBM41, SFPQ, NOVA2, G3BP2, CMTR1, PPIE, DAZAP1, SRSF3, RBM5, TARDBP, SRSF9, PIWIL1, SRSF1, CELF1, HNRNPC, SNRNP70, KHDRBS1, YTHDC1, RBM3, PABPC1
